Paper: PMC12673795 (part 3 of 7)
Source: Rummagene, which extracts columns of genes from supplementary tables. Genes are given as human symbols even where the study used another organism, and not in the table's order.

Column: 12967_2025_7353_MOESM1_ESM.xlsx-TABLE_S6-Unnamed_1
Genes (1732): RNF13 RNFT1 NSFL1C GZMB AFG2B CEP41 ATOX1 MADD WFS1 IFI27L2 ZNF525 DRICH1 ATF7IP FRAT2 CHMP4A XXYLT1 SLC31A2 ELMO3 GSTM1 BFSP1 UVRAG EBPL TMEM242 CD207 MAU2 CNTLN FLII HPS5 CATSPERG ADGRE3 RAB11FIP4 DHX32 HNF1A ADCK1 INSC MOGS STXBP5 PATZ1 GYPA CTBP1 SEPSECS DHX57 NOSIP KDELR1 FGFR1 RALB A4GALT FAM89A HMGN4 NUP160 BRF1 CLINT1 DRG2 PPP5C SNRPB DCBLD1 HDGFL3 RAMP3 NANP BMP1 MICU1 GLUD1 ZNF835 SH3PXD2B PRDX6 NCAPD3 SLC26A6 AMDHD2 LONRF1 METTL9 CLN3 HIBCH PPP2R3C SLC25A29 DNAJB12 ARHGAP26 SEMG1 OLFM4 TFDP2 MARCHF2 ANKRD54 PIP4P2 PWWP2B ZNF761 TMED6 MTPN ISM1 HMGXB4 MUC4 CLBA1 HMGXB3 ANAPC13 KYAT1 CDA IER3 DNA2 SDC2 DNM1L P2RY14 ANKRD34B GOT2 AFMID ITPR3 RBBP8 CTSH MTFR1 BCS1L FADS3 H3-3A ANKRD33B RFC4 COASY NBPF4 LYPLA2 EIF2B4 TTLL12 KCNK6 RNF43 INVS TRIM37 MGME1 SRPK2 TTC3 F2RL1 STX16 SF3B1 RPF2 ERMP1 PEBP1 ANKIB1 FRY TAX1BP3 COL9A3 GSTM3 PSMG4 TMOD1 CABLES2 SMAP1 PIGG GLB1 APBB2 DAGLB SCAMP2 NKD1 STK38 CD8A PAK2 ZNF583 GCAT CLEC16A SLC22A17 NFRKB DOCK3 PSAT1 PABPC4 VPS8 RPL8 CCDC30 GIN1 PLEKHB1 SACK1H DRC4 TM9SF2 ARHGEF5 HOXB3 KLHL29 SIRPB1 LRCH1 API5 GOLPH3 IL1RN SDK2 TMEM171 ERP27 ATF5 SLC37A3 RET BNIPL SLC16A4 PPP2R5A RILPL2 PRR5L ATG2B CENPF LSMEM1 ILRUN LPCAT2 CRLS1 GPATCH1 NELFE GRHPR RAB40C ALS2 FCGR3B GPANK1 MGST3 SPINT2 P2RX7 FBXO34 COG1 CCDC15 SSH2 SYCE1L DARS2 SIGIRR EFCAB5 SAG TMTC3 ABHD2 BTN3A1 APOBEC3C MANEA MAP3K9 GLRX3 EXOSC10 MYSM1 TIPE1 RNF169 EEIG2 RUNX3 BCAS4 COL11A2 TMEM9 MARCHF3 SERPINB10 OR2W3 MAPK8 RAD51C TSEN2 SIGLEC10 DDB2 ALDH8A1 TEK BABAM1 DHX38 TVP23B PDE7A CCM2 MAPK9 HLA-A HMGN2 L3HYPDH CRAT LRRC4 ANKRD6 ANO2 DUSP28 C17orf75 SMOX YWHAH TMEM170A FAM120B EP400 CEP70 ATP5IF1 RBM26 MMP17 LYRM2 CDHR1 PLCL2 LGALS9C ATP7B TMEM183A BRF2 FFAR3 PAM TRABD SPTBN1 PRKD3 KDM5B FGR PLEKHJ1 BRD7 ANKLE2 TM7SF3 SNX5 IL16 NAPB MTRF1L CXCR6 CCER2 WAPL GIMAP8 INPP4B SLC38A6 PLXNA4 APMAP FEM1C KIAA0040 HLA-DQB2 RAD21 SLC33A1 CLTB GALK1 UTP23 SLC25A35 JKAMP SHLD2 MROH6 BTBD1 TPSB2 DHX58 HIVEP3 FANCD2 RPS6KB1 WRN ZFP30 PNMA8B DGKQ LYZ ODF2L CPEB4 RNF220 CCDC134 PTRH2 SYNGR3 FAM151B GABBR1 NDUFC2 CD82 PCBD1 GPR183 ZNF701 CAV2 RPS6KA1 RAD9B CAD CDC42BPB CPNE3 E2F5 RASSF6 TREML2 PROS1 ATF3 ZNF396 AGER TTC9 RRP1B SLC39A11 RAB33B INO80C KCTD13 LILRB5 CTSG LYRM1 NCR3LG1 IKBIP SUPT3H JMY XPC ERCC3 COQ2 CLEC7A CARD8 DCLK2 WWP2 R3HCC1L F11R SEC61A2 CCT4 C20orf204 ADAM23 GID4 GPR135 ZSCAN26 CRYBG1 SPRTN KIAA1143 ACAA1 LIPN HBS1L MERTK EDN1 DUSP16 SUGT1 EIF3K CCNH PKD1L1 GMDS SMARCB1 APRT MAML1 ATP23 CCNA2 CARD6 SCFD1 PLIN2 DMXL2 GNE TBCK MACROH2A1 GNPTG PDE1B AIF1 PSMB10 CBX6 COG4 RLN1 PSMA6 B3GLCT C8orf33 IFTAP PNLDC1 PEG10 PHACTR2 UMAD1 PTPN22 NDST2 SIRPB2 CRY2 PATL2 IGF1R TNXB LAMTOR5 KCNE3 RUNDC1 NCAM1 FAM81A GALE ELOVL4 ASB1 TLNRD1 MEOX1 CDK5RAP3 PKN3 RPL22L1 HERPUD1 TLR10 LSM2 COMTD1 RDX TMEM160 SUMF1 RINT1 DDX59 HSDL2 MAN1C1 USO1 DMAC1 RAD51 CLEC18C RBM20 BAIAP3 STYXL1 CHMP3 KRTCAP3 DCP2 MSI2 SIVA1 TMEM42 GRK4 BTBD6 PRR4 GPR19 SLC26A5 LDLRAP1 CCDC62 SLC20A1 PFN2 MAPK3 PLA2G7 ZCWPW1 ARHGEF40 ADO FAM111A DDX20 DHDDS FLVCR2 MMAA ZMIZ2 MAP3K10 IFT52 ANGPT1 NPAS2 FCGR2B PDS5A GFM2 EXOSC1 SLC66A1 SATB1 SCAMP1 TRAF3IP3 SPHK1 MPI BTN3A2 ERV3-1 VPS9D1 RPL31 PHF10 RABL2B EVA1B RNF39 AKR7A3 CCSER2 EIF4A2 ERP44 PCDH1 TTLL9 PLEKHH2 WDR83OS BATF3 ZBTB40 PARP11 MOB2 NR1D1 NFKBIA SYNPO2 OLIG2 ANK3 STAT5A EMC9 POMC SFTPD CATSPER2 FLACC1 MAK16 IGFBP7 PSAP SLC22A31 HECTD1 SEH1L ARRB1 PRSS36 AEBP1 MAML3 CEP135 HLCS EPHA4 CHD1L SPTA1 ARIH2 CTSK UFSP1 SDR39U1 CCDC136 TUSC1 TNFSF13 CAMSAP1 UGT2B17 CNKSR3 C1orf174 SERP2 C1QTNF6 MYO1E SYNE1 MYLK TAF1A SEC23IP RASA3 HINFP MCTP1 PTPRA FEZ1 SLC7A8 SMIM1 MAN2A2 ZZZ3 ZNF793 COLQ PSME1 SNRNP27 TRDMT1 CCDC12 CHRNB1 SLC25A34 CSRNP2 BRIP1 STRN PCYT1A HDAC4 MVP C1orf198 INTS8 AGRP ATF7IP2 TUBD1 TEP1 UAP1L1 TTC21B TUFM ANAPC5 ZNF675 CFAP161 SELP RFTN1 PPP1R1B C5 NEXN NECAB2 IKZF1 HSD17B14 PGM2 TMEM121 SLC44A2 CRACR2B HIVEP1 CPNE5 MITD1 AP1M2 SDF4 LBX2 CEP128 TP53INP2 HLA-DRB1 ALOX5AP PSTPIP1 ZC3H12C DPH3 IMMP2L COLGALT2 RGS12 EVA1C BIVM SMAGP PSMB5 HIF1AN ETV7 MYBPH SETD9 LRRC75A HMGCR MBNL1 ADGRF3 ZRANB1 SARS1 ZNF667 SUOX HEBP2 NECTIN3 CASP3 TXN GCC1 SLFN12L BIRC5 SERPINC1 SPACDR PTBP2 CDC42EP4 MICA NOM1 MED4 RBM47 PRKAB1 LCN2 HSBP1 ERBB3 CD302 DNAJC27 PITPNA LNPK NUP85 MTDH TYMS PES1 GCSAM HEBP1 ZNF480 ZNF550 TMEM184B VSIG10 DHRS7 PARP10 NDUFC1 ITPRIP CAT IL33R AUP1 HTRA1 PLGRKT SLC35D4 ABCC3 WDR6 DDX55 TMEM161A FLT3 SORD CD44 DFFA TRAM1 TCTN1 COX6B2 ELOA MEGF9 ACP5 ZC2HC1A ABHD14B NACC2 ZNF24 DBF4B TRIP4 HLA-DQB1 KISS1R SFXN3 NOL8 SPIB SEC11A SLC8B1 RETREG3 HVCN1 PJA2 ZNF599 MTRR TEDC1 SH2B3 PHF13 ZSCAN9 C3orf52 AEN EIF3C PILRB CDC23 CCT5 ARGLU1 CDK10 SH3PXD2A YEATS2 GINS2 KLRD1 YME1L1 ZNF71 SLC25A1 FAM53C DDIT4L ANAPC4 COMMD2 KRT79 SRSF3 ZNF587 MVK LIMK1 ZDHHC2 HLA-DQA2 BBS12 DBNL SEC23B SIK3 H2BC15 PHLPP2 CENPQ ETFA RRP7A SMC2 ZNF25 ING5 PRSS16 URGCP ACYP2 KLF5 ZNF362 DIP2C XBP1 CYB5R3 RHOBTB1 ENPP2 MAP3K7 PDLIM7 PRR14 NAPSA TBCD THRA CENPP ERGIC2 TUBGCP4 RALGAPA1 CDKN2D MSL1 ZNF470 VWA5A ZNF641 LRRFIP1 HTRA3 LLGL1 SKAP2 MMUT VWF TNFSF10 HTATIP2 GLB1L2 HMG20A ARHGAP24 SLC38A1 TTC5 TMA7 LINGO4 COL24A1 ATP9A PPIL3 TRIB3 MEAF6 TRAF5 SLFN5 GMIP MTNAP1 RAI1 DRD4 HAL HADHA PITRM1 CASQ1 SLC35E4 GTPBP4 HNRNPLL ACOT7 CXCL8 TSR3 TPH1 NABP2 ASPNAT RIPK4 TMC4 TTYH2 ATXN1 VCF1 SLC12A9 CEP104 NUP43 SGK1 MTMR3 TUBB ZNF280D GFOD2 HELZ HOMER2 TNKS2 SPIDR CEP170 COPZ2 LRPPRC RAB3IL1 SUGP2 SSC4D UQCRC1 DPY19L4 ZNF16 SAP30 RABGGTB ATF6B TEC ENTPD4 GIMAP1 PI4K2B TRIM10 BYSL TBC1D2 STRN3 RGS6 CSNK2B NUP35 AP3B1 KCTD2 RFT1 ITIH4 SMYD2 UBA7 MAPKAPK2 SLK NR4A2 PLEKHG1 ADAR NTNG1 DEAF1 CD96 SNIP1 OAS3 LCLAT1 ASCC3 GUSB WDR35 NAALADL1 CYBRD1 B4GALNT4 TATDN2 MACF1 BHLHE40 PWWP3A UBE3B VRK3 TGS1 CDK5RAP2 FAM193B HIF1A TIMM10 HK1 TSGA10 BZW2 MYCBPAP ZNF718 SNAPC3 P2RY11 MED17 IRS2 C21orf58 ACP2 RRM1 RNF130 MCM3AP ZNF737 PRPF18 METTL13 GOLGA4 SMARCC1 CLMB MT1E RNF14 ATP1A4 TSPYL5 LRRFIP2 PLEKHO2 ARHGAP12 PEDS1 FAIM2 PHOSPHO1 MRPL50 ZSCAN29 AGBL2 DCAF5 PCM1 FCRL3 RNF122 PDGFB SLC5A6 BKGD VAV3 BRCA1 CYP21A2 KLHL9 TECPR1 NLN DNAI2 MUC20 TMEM123 SLC30A7 CILP HOXA1 STAB1 ZFP64 TCL1B MAN2C1 GFM1 GNAS PRPF6 ZNF302 QTMAN LIPT1 EEF1A1 GAB2 EIF2S2 SF3B3 TMEM255B CD84 QTGAL KLHL30 TIMM22 DDOST GPER1 ZNF420 RUFY3 CEP192 ZFAT GSTO2 BASP1 FANK1 MTURN SARS2 MTPAP ATRAID CALM1 CCZ1 SERINC1 ZNF689 CYBA DNASE1L3 SLC9A3 PRKAB2 PRRT1 PHAF1 TUBGCP6 SUMO2 PGM1 SIGMAR1 BLMH ATP5MG TTC28 LAMA2 TIAM2 HOXA3 OLIG1 STT3A CISD2 ZNF395 YWHAB PELO HLA-C BBX AHR TSPAN3 PCMT1 LAMC1 ATP6V1D AKIP1 DYNC1LI2 TMEM81 NOPCHAP1 RAB6A HOXA5 MPO ARHGEF39 FBXO21 PCLAF AKAP7 FAM86B1 LCP1 FKRP STX4 SMAD5 RFTN2 GFRA2 ZBTB5 ZFP28 PRXL2A CSTF1 SLFN13 DHRS12 PAFAH2 NUMA1 BEST1 SCP2 SUPT4H1 CXCL1 VPS4A UBXN6 RFPL4A RPL36 PTPRJ USP35 UXS1 RAP2A BEND5 IFFO2 NFKBIL1 PSEN1 ITGA5 CRIP3 NBPF1 RMDN2 LIN9 UMPS NACAD ENOSF1 MIF4GD ID3 CTNS ATP6V0D1 RAB5IF ALKBH8 GFPT1 C6orf120 SYTL2 ADGRB1 MAP3K13 GNGT2 C14orf132 THEM6 USP40 CENPW EIF4EBP2 AIMP2 PGAM5 DAAM2 HPS1 MDGA1 PDRG1 CFL2 TMTC1 PCGF3 C22orf15 RTN4IP1 ECHS1 HERC6 PPM1G DYNLT2B PROC HP XYLT1 TSEN54 TMED7 TBC1D13 TM6SF1 GLTP JDP2 RUFY2 PRADC1 MAF1 MMAB FAM3D PRTN3 PEAK3 EPB41L3 COXFA4 TRIM47 PARVG FAAP20 ADAM28 LPAR5 POFUT3 UCKL1 KAT8 WDR41 RPS8 MYRF CHMP1B VMP1 UST RBCK1 RANBP10 ZNF589 THEM4 L1TD1 DHRS9 GIMAP7 LRRC37B ZNF354A C4A ZDHHC14 ZNF391 ALG8 TP53INP1 SLC22A15 GGCX PSMD2 SHTN1 WBP2 NR1H3 EOGT PCP2 PPHLN1 TIMM29 ZNF148 DNAJC13 TNFSF12 CENPT CLEC4F C6orf136 WFDC3 GIT1 ABO DENR HOXA9 SLAMF1 RPS9 PCSK4 ZGRF1 KRT86 ICMT UCP2 TCF25 CANX ANO10 FGF2 EMID1 RELL2 TENT4B FBN2 THEMIS2 H3-5 OXR1 MRTO4 HSPA12B CDKN2B SLC25A12 FBXO41 DNAJB4 EXD2 CASP9 GXYLT1 CCDC3 CATSPERB PCYOX1L GAN KIF20B TRPV5 ZNF184 TPPP OAS1 ZNF688 RNF5 RNF212 ACCS WDR19 ADARB2 RASD1 HHEX ECPAS SNTG2 NKX3-1 EXOC6 SLC35B4 FUCA1 DDX31 POLDIP3 MRPS15 SRD5A3 PPIP5K2 MYO1G SPEF2 ZNF425 MBOAT2 SLC6A16 METTL6 DEF8 SH3BGRL3 SC5D LYG1 DDRGK1 MAPKAPK3 LNX2 YAF2 ADD3 KCNMA1 CD101 ICA1L GSR PI3 F5 NIPSNAP3A NIPAL4 SEC14L2 SPRING1 SMIM19 NIP7 TMEM176B ZNF607 TMTC2 SCRN2 ZMAT4 GSPT1 NEB NHERF4 UBE4A CALCOCO2 LARGE1 ERI1 ADGRG1 CLN8 HOXA2 DLL1 MARCHF5 NAA35 ABL2 CIB3 SLC75A1 RALGDS CCDC154 WDR37 LXN LOC400499 ADAMTS2 CLEC3B UBR7 NOAZFP LRRC56 RIF1 GSAP ERCC8 CWF19L1 MRPL23 LCNL1 KLF2 TNS2 STRC IQCE TACR2 PMS1 AOC1 MYL9 SSH3 CD53 TMCC2 CBL MEX3C TSKS TSC22D2 STK25 PIAS1 DRAP1 RASSF4 ZNF516 NUDT19 PRKCE CAPN12 CKAP2 MSTO1 GTF2A2 ISCA1 IFT74 SUSD6 ZNF142 GALNT11 TLR5 GRAMD1C KCNMB1 SLC35G5 EHD3 CYP2C8 CCNI CNPPD1 LMF1 STX17 SYCP2L DROSHA LGALS9B HOXB2 ZDHHC19 SLC23A3 STRADA CDK15 BET1L AGGF1 DYNC1LI1 NCK2 MTARC2 SNX1 MYLK4 C12orf43 ZNF121 HAT1 MSH2 UBR2 METTL4 ANKRD42 ZNF565 CDC50B UQCR10 YIF1B ATP5F1E ADCY7 POLB HBM PACS1 KIF13A STK31 GPNMB DSTYK NUP62 TNNT1 CMC2 PPP1R9A CAPRIN2 RUNDC3A RNASET2 PLXNA2 CMSS1 GPR180 UBE2O ADAM19 CMTM6 RPA2 H1-0 NFYC BICC1 FGD3 NT5C NIPSNAP1 IFNGR2 LIG3 LRRC25 MRFAP1L2 CDC16 TXK NCKIPSD CES1 SESTD1 TRPV4 CHRFAM7A AKR7A2 FLOT1 ARHGEF3 CIP2A FAM43A HSD17B7 CDC42SE2 YWHAG NARS2 NPPA WDR97 PRRC2A RNASEH2B TG LY96 SLC36A4 ZNF513 BTBD17 AKT3 NIF3L1 FCGRT CSTA AKNA ZNF189 SCARB2 CACNA2D4 ITGB3BP TRPC4AP VDR CCNT2 POLR1B EFCAB14 NME6 TRIM33 RBM15 NAT14 NELL2 CD59 CASC3 CEP19 NUTM2G IGFBP6 TXNL1 ZNF571 TTC31 GGA1 SLC25A16 RHOT1 BLVRB ARAP1 TDP2 SMPDL3A KHDRBS3 OR13A1 TMED9 ZNF483 POR NRM KNSTRN BRD1 ANKRD44 RPS19 RBIS VNN2 PRRC1 ACKR3 AMIGO1 ALOX15 MRPS26 DDAH2 PIGP LIPA MRPL53 SLC5A11 NRGN TEX264 ALDH9A1 DPYD PCED1A CEBPZOS PLEK DNTTIP1 CFAP95 TTC17 TMEM144 ZBTB7B ICAM5 CLEC5A ACY3 ANKDD1B BRD2 SPDYC NAGPA C4B TMEM70 DIAPH1 FASTKD5 CCNE2 NXF1 ANKDD1A ECHDC2 TFG RTCB G3BP2 TMX3 NEU1 EXTL2 ACLY DNAL4 MARCHF1 EVI2A TNFRSF10A EPB41 SLC36A1 FAM241B JAZF1 SNED1 CARD16 TMCC1 RHOT2 FBXO25 CDH26 EXOC2 ANKZF1 TAOK3 PPP3CA PKHD1L1 ABHD17B SMIM14 BRI3 ARMH3 RMI1 COA7 TENT2 PEX11A DENND4B UROS RGS17 NT5DC4 CTH DPY19L2 SYNGR2 HLA-DOA ZNF677 GRAP IQCB1 ZBP1 NME8 IFIT3 UTP25 TSPO CNP TFPT JAM3 PHRF1 MGP TPM1 EXT2 RAB27B BCCIP CPA5 SERPINA1 MVD SNX33 DHTKD1 RPS18 USP6 PLA2G12A BRD3 RNF145 COA4 SMAD6 POLR3K YIF1A SRPK1 DBI DNAJC3 RGP1 CDC42 COX7A2L N4BP2 ABCF1 PARP6 ABHD5 PHF23 NDUFA6 CACNA2D2 RCL1 GALNT1 RNF4 PCNT ANKRD13A TM4SF19 STMN1 ARSB TFRC FASTK ATP1B2 CRELD2 PANX1 MCF2L MFHAS1 ADD1 NDUFS8 IQGAP1 RHPN1 KRABD2 GAA SMCO4 SGCE C2CD2L WBP11 PTPA MTFP1 CHSY1 CLEC18A METTL22 GRIK1 PYGB BTBD3 MFAP3L ARPC4 DNAJB9 ASRGL1 MRPS7 ITGA9 PRF1 LY6G5C KPNA1 MIS12 EXOSC6 ATAD3A SLC45A4 ZBTB48 ZBTB22 SLC20A2 KIAA2013 ALPL PRKD2 TPSD1 ARRB2 ZCCHC7 OSCP1 C16orf54 BEND7 FAXDC2 TCP11L2 SZT2 NPRL3 AHRR UQCC1 OXER1 NRBP1 RETSAT IL6 PHTF1 MPPE1 LACTB2 EXT1 TP53RK CD300C B3GNT2 TTLL5 SLC27A3 MAP3K20 LONRF2 TTC23 UBE2L6 INO80E EMP3 AZI2 CCDC191 POU2AF1 N4BP1 INO80B SGF29 TCF19 TBC1D12 TANC2 BBS9 JMJD8 SUCLG2 OTULIN KRABD3 MESP1 VARS2 FNTB ANO9 NIPA1 ASF1A AMIGO2 FAM114A1 RMDN1 GRM2 REL RBM45 AK1 TNNC2 DDX39B RASGRP1 DDX49 MYOF RND1 PIGQ CSAD STAM SQLE NIPA2 CORO6 CALU ZNHIT6 ASGR2 LMNA MED8 TNIP1 DOCK9 PEX14 PLTP TRIM24 RFC1 IRF3 CCDC82 TPST1 WASHC2A LST1 CA13 BACH2 SMPDL3B C2 SERF2 LSP1 AP2M1 IRAK1BP1 VILL HS3ST3B1 CCDC32 DSE DTNBP1 SGCA GATAD1 SAC3D1 LSS POLI KIF13B SPTSSA GLYATL2 LGALSL KY SS18L1 CCDC167 SHMT1 SAMD10 TMEM200A SLC35A1 DEPTOR HSDL1 ZBTB14 CCDC88A

Column: 12967_2025_7353_MOESM1_ESM.xlsx-TABLE_S6-Unnamed_13
Genes (1738): PSMB10 CBX6 EXD2 KCNE3 ATRAID TCF19 IRAK1BP1 HMG20A MYOF LONRF1 DDB2 LOC102723407 N4BP2 GNAS FAM241B TLNRD1 UQCR10 CRY2 CILP PCGF3 LIN9 RBM47 ZNF16 DNAJB4 PES1 IL33R MPPE1 HMGXB4 ATP23 CBL CLN3 MYL9 CYBRD1 AKR7A3 TMOD1 BRCA1 LAMA2 CD207 PEG10 SORD GATAD1 ZSCAN26 SMYD2 ANKRD42 FLVCR2 ADGRG1 FGD3 NCAM1 MACF1 ZNF641 DCP2 FGF2 ZSCAN9 OLFM4 L3HYPDH YWHAH DBNL PRH1 RNFT1 LSMEM1 RBM15 TG ANKRD6 TGS1 CLN8 ARGLU1 ZNF280D SLC22A15 PHF23 CTH GYPA ZFP64 NECAB2 MTRR SYNGR2 SMCO4 ERBB3 BEND7 MSL1 SMARCB1 SLC31A2 RASGRP1 AP2M1 HOXA9 HPS1 RET IFT74 ARHGAP26 HNF1A BTN3A1 DTNBP1 SAMD10 CPNE5 DPH3 HLCS ATF6B MRPL50 PLCL2 RAP2A LRRC25 CFAP95 IL6 ZNF391 SELP RPL36 TFDP2 ZNF718 CDC42 RUFY2 SLC44A2 HTRA3 SCFD1 TIAM2 BCCIP C2CD2L SLC75A1 PHACTR2 DBI STK38 NAA35 AGGF1 TMTC3 SNRNP27 RNF220 MYLK4 WRN CHSY1 PSEN1 CCNE2 AUP1 HAL ZNF589 ZNF583 RNF39 IKZF1 SEC14L2 SC5D PATZ1 AKR7A2 GRHPR RPS6KB1 ARSB BTBD6 RNASEH2B SPDYC LARGE1 LSS GSTM3 GAB2 SERPINB10 DHX58 SRD5A3 SLC27A3 LOC400499 SLC6A16 SERPINC1 KRABD2 ZFP28 SLC16A4 NDUFC2 MARCHF5 TCL1B KIF13B TENT4B AFG2B GSAP CMTM6 GLUD1 NEU1 TECPR1 UBR7 PAFAH2 RGS6 RRP7A RND1 STYXL1 CCDC3 CTBP1 PHLPP2 NPAS2 PACS1 ABCF1 PROC ASPRV1 JKAMP CSRNP2 FRAT2 C21orf58 PAM ALS2 HLA-DRB1 DEF8 MFHAS1 ZNF607 CAMSAP1 KCNMA1 CDKN2B HSBP1 SUMF1 TRAM1 TNFSF13 ASB1 RHPN1 UBE2L6 LY6G5C KPNA1 EHD3 GUSB CA13 TRIM33 DDRGK1 ATP5MG SFXN3 PTBP2 MRPL23 COA4 PLTP SUPT4H1 LILRB5 PFN2 SLK CLEC7A ITPRIP EIF2B4 OSCP1 ZNF513 CDK15 BLMH TMEM70 MYLK RGS17 TBC1D13 SLC22A17 TMC4 MAPKAPK2 ZNF395 CRAT ITGA5 SHLD2 H1-0 DENR ANKDD1A RHOT1 PLGRKT HOXA2 PCYOX1L SLC7A8 NPRL3 MDGA1 MIS12 VAV3 WFS1 TP53INP1 SIGLEC10 DROSHA CMC2 POLB ATF3 METTL9 ALDH9A1 ACCS ZDHHC2 BBX MEGF9 SZT2 L1TD1 OR2W3 KCTD2 MITD1 PSME1 KCNK6 MTPAP STX16 GTF2A2 IKBIP P2RY14 HLA-A ARHGEF39 DHX57 NFKBIL1 STAB1 MMUT SUCLG2 PATL2 HOMER2 ABHD14B DRD4 SNX1 DLL1 RNF130 TTYH2 TUBGCP6 NOPCHAP1 PLXNA2 PABPC4 IER3 HLA-DOA DSTYK LYZ DEPTOR MCF2L CTNS ATG2B ACOT7 CCDC88A GGCX NOAZFP EPB41 LRRC4 NRGN RUNDC1 GFOD2 PRPF6 SNX5 PCMT1 RAD51C UCKL1 ATXN1 TMEM42 ZRANB1 STK31 TMEM121 BTBD17 TCTN1 ASRGL1 MAK16 ABL2 SRPK1 NUP62 PILRB ZCCHC7 SLC25A35 INPP4B CAV2 CXCL1 CENPP SRPK2 PCP2 STRN TUBD1 BCAS4 ILRUN ZNF550 CALM1 TTC3 ZNF189 RAB3IL1 KRTCAP3 CENPT WDR41 CAPN12 CD53 KIF20B ZNF835 VWF SDR39U1 CASP9 IQCB1 TMEM242 CDC42BPB ARHGEF40 FLT3 SF3B3 DHX38 SUOX USO1 HSPA12B HSD17B7 ANAPC5 KYAT1 SLC38A1 RRP1B PRPF18 POLR3K ERGIC2 MSTO1 TMTC1 PSTPIP1 PDS5A PLEKHG1 DMXL2 CAD TREML2 SIRPB1 ABHD5 OXER1 ECHDC2 TIMM22 VNN2 CYP2C8 DFFA TMEM171 PARP10 NRM SH3PXD2A HBS1L CTSH CSAD SUPT3H CRACR2B TRIB3 PPP1R1B CCT5 ADGRE3 NCR3LG1 ISCA1 CLMB DDX20 SLC25A1 GIMAP8 NARS2 VRK3 ZNF793 KLF5 ANO10 TEK EXOSC6 CARD16 BLVRB UGT2B17 NPPA APBB2 ZNF117 LCNL1 STT3A CSNK2B CANX FASTK ATF7IP2 FLACC1 COG4 NIPA1 SMC2 N4BP1 C20orf204 COL11A2 AGER INO80E VPS8 GLB1 CDHR1 UFSP1 NAALADL1 POLI YEATS2 CCNA2 TYMS CIB3 ATP1B2 SLC22A31 TRAF5 SDC2 C1QTNF6 RLN1 IGF1R SPTSSA MAML1 ZNF675 PLEKHB1 ARAP1 SLC35A1 ZBTB48 ZDHHC19 ZBTB22 TRPV5 KHDRBS3 EIF4EBP2 ANK3 ZZZ3 DUSP16 MICA TRIM10 SYCE1L CCNT2 MROH6 TFG VDR YIF1B SMPDL3A POFUT3 STK25 PPHLN1 SIGIRR ANKRD13A RBM45 IGFBP7 F5 ATOX1 CLEC3B PEX11A SH3PXD2B RPL22L1 DHDDS HP KRT86 NELFE TLR10 AKNA RAMP3 HPS5 PTPRA EP400 BATF3 BRI3 CARD6 ZNF571 LRRC37B DNA2 IFTAP PHTF1 URGCP C4B ZSCAN29 PPIP5K2 HOXA3 CCM2 RIF1 TBC1D2 STRC PCDH1 CD84 PRKAB2 TSKS CCDC15 HOXB3 EMC9 GAA SLC8B1 RTN4IP1 KY PANX1 TUBB BHLHE40 SNED1 PLXNA4 ZNF184 RNF4 UXS1 A4GALT BET1L ELOVL4 ZMIZ2 PDE7A DNASE1L3 RAI1 TNFSF12 ZBTB5 TPSB2 SERP2 MAN2C1 CAT REL ADD1 CCDC167 RFC4 FGFR1 SIVA1 PCYT1A NR4A2 RIPK4 HHEX BZW2 VSIG10 H3-3A NUMA1 ARMH3 SLC12A9 CLEC18A SF3B1 ATF7IP ADD3 DAGLB PPP3CA PRSS16 DRAP1 ELMO3 CLEC18C GTPBP4 PPP2R3C EFCAB14 TNFSF10 COG1 PKN3 DDOST HEBP2 TIPE1 CORO6 ADGRF3 MYO1E NLN ANKRD33B GLRX3 FFAR3 ANKRD34B GFM1 DCBLD1 ZNF425 CRELD2 DNAL4 CYBA DPY19L4 NBPF1 SLC25A34 JDP2 SLC20A2 NFYC SGK1 GSR MPI NECTIN3 ZNF677 FAM43A CACNA2D2 PLEK PSMB5 BBS12 MED4 RFTN2 PHAF1 SLC9A3 WDR6 CLBA1 KNSTRN CD302 LNPK CYB5R3 MESP1 TMEM160 NUDT19 MRPS26 GFRA2 MGME1 PEDS1 CMSS1 ERP44 SLC26A6 RUFY3 SLFN13 ARHGAP12 GSTM1 RGP1 RAD21 MTNAP1 PCNT ATP6V1D MT1E ASPNAT CATSPERG STAT5A TTC5 CASC3 TDP2 ZNF470 RAB11FIP4 DDX49 NRBP1 MARCHF2 VILL ZNF25 XXYLT1 SNRPB CD82 DIAPH1 ACP5 LMF1 MVP GPER1 R3HCC1L SYNE1 HOXA1 ZGRF1 SKAP2 FAM3D CEP104 ZNF599 ZDHHC14 FAAP20 PSAT1 TM6SF1 BRD2 GALE ZNF688 CSTF1 ARHGAP24 PRORP DNTTIP1 WAPL HIBCH CDK10 ERCC3 CCDC82 MYSM1 GGA1 FLII ERMP1 CHRFAM7A SLC35G5 INVS TXN GOLGA4 TSGA10 EPB41L3 SPRTN ZNF71 ANKDD1B THRA ATP5F1E SEC11A B3GLCT CCDC191 ARIH2 BABAM1 SHMT1 SARS1 P2RX7 PROS1 DNM1L UMAD1 MFAP3L PDGFB RAB27B PARP6 PAK2 LIPN ADGRB1 MERTK FANK1 ECPAS PEBP1 SCP2 CCDC12 AP1M2 ARHGEF3 LNX2 SAC3D1 ZNF142 RNF5 NUP160 JAZF1 UTP25 TLR5 ETFA RMI1 GAN SARS2 XBP1 RPS9 ADAM19 TNS2 RALGDS TMCC1 DDX39B AEBP1 CCDC30 SQLE STX4 RHOT2 FKRP PTRH2 VPS4A PITPNA RABGGTB USP40 MAU2 INO80C ANKIB1 LST1 TAX1BP3 EVI2A HBM NBPF4 CATSPER2 C1orf174 SS18L1 DNAJC27 ARHGEF5 BRD3 ENOSF1 FRY ASF1A EXOC2 CCDC134 MTARC2 CNKSR3 PKD1L1 F11R MMAB ASGR2 MACROH2A1 AMDHD2 TNNT1 EEIG2 HMGN4 TSEN2 BRD7 ID3 WDR83OS RNF43 ITGB3BP NTNG1 WDR19 RDX SEC61A2 GCAT INTS8 SFTPD KAT8 DUSP28 CCSER2 FBXO21 TAF1A TENT2 GIT1 TIMM29 SPTA1 SNTG2 MTURN TMA7 MTDH EBPL KLHL29 CCNH TTC23 GALK1 SDF4 RBCK1 BICC1 MAPK3 XYLT1 SNX33 SESTD1 FCGR2B FAM193B ANGPT1 GOLPH3 NANP FAM114A1 ERV3-1 ATP5IF1 GCC1 NXF1 DOCK9 RNF145 ACP2 MAP3K7 COL24A1 OTULIN PPM1G LMNA TPPP SLC38A6 MICU1 RRM1 PCBD1 SMARCC1 RNF13 HMGN2 PLA2G7 HLA-C USP35 SACK1H LRRC56 HNRNPLL SMAGP CD59 TMEM144 FNTB CLEC5A RILPL2 ATF5 EIF3K DCAF5 RUNX3 TEC C6orf136 LINGO4 VARS2 LACTB2 DRG2 NCK2 SMIM19 KLHL30 LIPT1 FCGRT SLC25A29 SDK2 ICA1L BTBD3 RASSF4 MBNL1 DPYD SSC4D CES1 RMDN2 IRF3 DSE ACKR3 FGR MMAA G3BP2 ECHS1 ASB3 ZNF701 RGS12 SEC23B SLFN5 DDX31 EEF1A1 BRIP1 HECTD1 IFI27L2 ALPL UBE3B RPS6KA1 BACH2 SLC39A11 TBCD SLC25A12 NCKIPSD NIP7 EVA1B LGALSL ATAD3A ACY3 RPL31 ZNF24 MRFAP1L2 IGFBP6 DARS2 DDX55 PRRC2A ZNF761 PPP5C F2RL1 ZNF302 COPZ2 LY96 PSMD2 FCRL3 C12orf43 RAD51 PSMG4 TRPV4 TEP1 ZNHIT6 C6orf120 C5 MYBPH CPA5 HOXA5 RAB40C ADAM28 FANCD2 PHF10 TM9SF2 CCDC136 FLOT1 CASP3 RANBP10 TEDC1 NAGPA C8orf33 POLR1B SGCE SEC23IP NUP85 CNPPD1 LLGL1 PEAK3 CRLS1 GPR135 LYRM1 TMEM176B ACAA1 PHF13 CDC50B GRIK1 DRICH1 BAIAP3 GCSAM MRPS7 FEZ1 UROS CTSK DYNC1LI2 EOGT SPEF2 UAP1L1 PIGP AMIGO1 YAF2 OLIG2 ATP6V0D1 HOXB2 FBN2 CEP170 MARCHF1 SRSF3 DAAM2 PARP11 EVA1C FAM120B ZNF354A HLA-DQA1 NR1D1 NT5DC4 MADD YME1L1 CRYBG1 NME8 ATP1A4 MCM3AP LGALS9C MAP3K13 TUBGCP4 ZNF667 NKX3-1 TPH1 CFL2 PGAM5 CATSPERB COLQ UTP23 TTC31 FCGR3B SMAD6 BYSL RAB6A AKT3 COLGALT2 CXCR6 ISM1 TSC22D2 PRXL2A TSPAN3 PIAS1 GALNT11 SLC35B4 DDAH2 FAM53C RHOBTB1 COMMD2 METTL6 MRPS15 HINFP IFFO2 CSTA CXCL8 USP6 RFTN1 DHX32 ZNF587 DGKQ NELL2 TMX3 METTL4 RELL2 HIVEP3 MAP3K9 PTPA ZNF689 CYP21A2 POU2AF1 LGALS9B FADS3 TMEM255B BIRC5 RETSAT COXFA4 MAPK9 RPS19 LRRC75A NIPSNAP3A HTRA1 B4GALNT4 SMAD5 SYNPO2 GIMAP7 MCTP1 POMC TRIM47 AP3B1 UQCRC1 TXNL1 NAT14 COL9A3 SAP30 OAS1 TUFM PGM1 ARRB1 ATP7B DRC4 HTATIP2 ANKRD54 C3orf52 HIF1A TMEM170A TTC28 RMDN1 HSD17B14 SIK3 OLIG1 AHRR CDK5RAP3 SYNGR3 EXT2 MAN2A2 CLTB PRKCE INO80B CISD2 CACNA2D4 TM4SF19 KLF2 NUTM2G MTFP1 RALGAPA1 TNKS2 RALB RPF2 GRAMD1C TRIM24 NKD1 CENPF NIPA2 UMPS SMIM1 BCS1L PITRM1 CCER2 NR1H3 EMID1 SPINT2 GNGT2 MED8 PWWP3A SCRN2 VPS9D1 RUNDC3A YWHAG ZC2HC1A XPC SPACDR JAM3 WDR97 ZNF565 FAM151B WBP2 CDA SCAMP1 AIF1 PDLIM7 ACLY CKAP2 ADAM23 PPIL3 ZNF516 IMMP2L SSH3 SMPDL3B HAT1 B3GNT2 CASQ1 ZNF148 MOB2 RCL1 RBM20 PRKD3 TEX264 IFNGR2 RAB33B EXOSC1 MRPL53 HLA-DQB1 KIAA1143 MEOX1 PIGG NCAPD3 SUSD6 EDN1 SGF29 KLHL9 KIAA2013 PIGQ NDST2 ZCWPW1 DOCK3 GPR180 CD44 RBIS MED17 CDH26 KDELR1 CEBPZOS GXYLT1 ZNF483 CDC23 SYCP2L GPR19 SSH2 TM7SF3 PRTN3 SMAP1 NOSIP ERP27 PSAP UBR2 METTL22 PCED1A KRT79 ERI1 PKHD1L1 PRKD2 MTRF1L COMTD1 DDX59 KISS1R GSPT1 NSFL1C ATP9A LRRFIP1 HK1 RTCB KIF13A SUGP2 TTLL5 GPANK1 CPEB4 BTBD1 PPP2R5A LPAR5 PI4K2B PRRT1 MAP3K20 LCP1 ODF2L PRF1 THEM6 FEM1C SPHK1 GPATCH1 MAP3K10 GABBR1 NAPB DIP2C ADAMTS2 MOGS MTPN VWA5A EXOSC10 DNAJC13 CHMP3 CCT4 SNIP1 GZMB ALKBH8 TMEM9 IQCE SIGMAR1 PHRF1 DHRS12 ZNF737 NFKBIA ANAPC4 CLEC4F ABHD17B TPM1 ELOA CHRNB1 GRM2 SIRPB2 CCDC154 CABLES2 NEB ANKZF1 GIMAP1 ING5 SPTBN1 CEP41 ZNF396 TMEM81 ITIH4 LRPPRC SLC23A3 PYGB ZBP1 API5 GFM2 GLTP SERPINA1 FAM86B1 SLC33A1 APRT CCDC62 FAM89A MAPK8 ZNF420 WASHC2A TTLL9 TATDN2 CEP135 CCNI MSH2 NDUFS8 BRF2 HSDL2 CENPQ POLDIP3 CENPW BRF1 NIF3L1 TSR3 NHERF4 C22orf15 C4A RPS8 RASD1 BNIPL TFPT NIPSNAP1 SPRING1 BBS9 EXTL2 ENPP2 DYNLT2B STRADA RETREG3 TNFRSF10A UBA7 SNAPC3 CPNE3 NACAD SEPSECS ADCY7 QTGAL CDKN2D NDUFA6 MYRF FASTKD5 CTSG MVK BKGD LSM2 CEP128 ALDH8A1 EIF2S2 EPHA4 TTC21B TPST1 PLEKHH2 TMEM184B KIAA0040 GNPTG DNAI2 FBXO41 KDM5B CAPRIN2 PLIN2 CALCOCO2 PRKAB1 RABL2B ADARB2 GLYATL2 DENND4B ANKRD44 HADHA JMJD8 LDLRAP1 CD300C STRN3 IRS2 SLFN12L TMED7 GALNT1 C16orf54 TPSD1 SEH1L SLC25A16 ASCC3 EXOC6 TNIP1 SEMG1 PLEKHJ1 RNF212 GSTO2 METTL13 SAG CEP192 AOC1 LSP1 CDC42SE2 PWWP2B WDR37 RBM26 PLEKHO2 UBE2O TNXB CHD1L ZNF362 TACR2 PRR5L ANO2 RPA2 SLC36A4 BMP1 MAPKAPK3 MYCBPAP PRRC1 POR NUP35 HERC6 PJA2 UBXN6 BEST1 MTFR1 MANEA BTN3A2 MPO GIN1 NFRKB BFSP1 HMGCR OR13A1 SH3BGRL3 AGRP MAML3 TVP23B YWHAB MMP17 TRIM37 UST MAN1C1 BIVM SLC26A5 RNF14 AK1 APOBEC3C TMEM183A CHMP1B TMEM161A TSPYL5 PSMA6 TRAF3IP3 FAM81A ZBTB14 LCLAT1 AHR TMCC2 C14orf132 SLC36A1 LAMTOR5 PCSK4 TMEM123 TMTC2 CNTLN PCLAF CALU GRAP NAPSA NDUFC1 ZBTB40 HDGFL3 NT5C ZNF470-DT LRRFIP2 IFIT3 RAB5IF NOL8 ETV7 MVD NEXN TRIP4 TRPC4AP TBCK AKAP7 DHRS7 UBE4A GNE RNASET2 LIG3 KLRD1 AIMP2 COQ2 GID4 SYTL2 ITGA9 PI3 TP53RK MSI2 AZI2 TUSC1 HVCN1 CD101 RNF122 QTMAN CIP2A ZFAT GOT2 PELO BASP1 C1orf198 CRIP3 CD96 JMY SERF2 ZNF525 OXR1 SLC30A7 RAD9B PRDX6 CDC42EP4 TNNC2 PEX14 DNAJB9 RNF169 CDK5RAP2 SLC5A11 SCAMP2 FAM111A STAM LAMC1 PLA2G12A NIPAL4 MBOAT2 ZBTB7B KCNMB1 ITPR3 TMED6 MRTO4 RASA3 ZNF480 RFPL4A SH2B3 ABCC3 ADAR SMIM14 UVRAG NACC2 ANAPC13 DHRS9 DMAC1 ARRB2 CD8A TSPO ENTPD4 ALOX5AP PTPN22 NUP43 TRDMT1 MUC20 ICAM5 GMDS TTC17 CARD8 STMN1 NABP2 CFAP161 KRABD3 EMP3 P2RY11 TANC2 SUGT1 KCTD13 APMAP C2 RPL8 LIPA TSEN54 THEMIS2 IL1RN MEX3C DNAJB12 YIF1A ABO HS3ST3B1 ZMAT4 FAIM2 GMIP PRADC1 LBX2 EXT1 MGP DPY19L2 ALG8 EIF4A2 BEND5 SPIB SHTN1 OAS3 NOM1 FUCA1 DBF4B ANKLE2 IQGAP1 GPR183 FBXO34 HLA-DQB2 TBC1D12 CEP70 ZNF121 RFC1 LONRF2 MIF4GD SLAMF1 LPCAT2 SPIDR RINT1 ADO SMOX TFRC CHMP4A TIMM10 ALOX15 MYO1G VCF1 WFDC3 EIF3C ARPC4 SLC45A4 SERINC1 PMS1 PDE1B PIP4P2 DNAJC3 PNMA8B IFT52 DEAF1 MEAF6 MTMR3 CLINT1 COX6B2 TXK MUC4 FBXO25 CCDC32 PPP1R9A PDRG1 ABHD2 HELZ PNLDC1 RPS18 AFMID PTPRJ SUMO2 DCLK2 LYRM2 BRD1 TCP11L2 GLB1L2 LCN2 ICMT SATB1 COASY DDIT4L HERPUD1 CCZ1 SLC35E4 CDC16 IL16 INSC H2BC15 LIMK1 MAF1 HIVEP1 FAXDC2 SLC37A3 COA7 GRK4 CNP HMGXB3 GFPT1 GINS2 ZC3H12C NME6 PARVG SCARB2 LYG1 VMP1 PRSS36 TTLL12 CEP19 LRCH1 ANO9 ZFP30 ACYP2 STXBP5 SETD9 HIF1AN SLC5A6 AGBL2 UQCC1 SLC66A1 AKIP1 PGM2 COX7A2L E2F5 MGST3 PCM1 WWP2 ERCC8 ADCK1 HDAC4 C17orf75 TAOK3 THEM4 HEBP1 LXN UCP2 PRR14 SGCA LYPLA2 RBBP8 RASSF6 MARCHF3 TMEM200A CWF19L1 TP53INP2 TMED9 TRABD H3-5 AEN DHTKD1 DYNC1LI1 WDR35 PHOSPHO1 WBP11 SLC20A1 RFT1 TTC9 AMIGO2 EFCAB5 GPNMB HSDL1 SLC35D4 STX17 TCF25 CLEC16A

Column: 12967_2025_7353_MOESM1_ESM.xlsx-TABLE_S7-Unnamed_1
Genes (380): DPEP1 CD300A TXNDC5 TMPRSS15 PXDNL CASP8 LEPR PTPRM SEMA3G CACNB3 ROBO4 F7 PNPT1 THTPA SPRING1 MORF4L2 CD200 CRTAC1 CDKN1A ENPP6 FBLN2 OPLAH MAPK13 BOLA1 CD8A TACSTD2 PVR ESYT2 LTB MMP8 CEBPB MSMB SIT1 AHNAK2 FGF2 CTSH SERPING1 WASL FNTA NID2 MEPE ITIH3 FABP5 NFASC NTF4 POMC FCER1A MPI SOD1 TFRC RRM2 VWA1 RAP1A CHCHD6 ACP6 PGLYRP4 SIRPB1 KLKB1 ANGPTL1 GPC5 EIF1AX ICAM5 CPXM1 PROCR PRELP SEMA4C ITGAL PRTN3 IL31RA BTN2A1 HSPB1 KLK15 CLEC1A NCAM2 HMOX2 RNASE4 UROS GDF2 RAB44 NENF SUSD5 SERPINB8 C8B AIDA MDH1 INPP1 SCARA5 PALM3 SFRP1 ZP3 F2R VNN1 ATP2B4 SHMT1 F3 BACC1 TXNL1 PLIN3 ACRBP NTRK2 AP1G2 NUBP1 ARHGAP1 SERPINA6 TNFSF13B VNN2 DPEP2 OGN CLEC1B RBKS TLR1 PDCD1LG2 BLNK ADH1B ARG1 SNX18 HAGH CD209 AMY2A TSPAN7 ART3 AHSG CXCL3 GIPC2 FABP3 NAA80 C1QL2 CLEC7A FN1 NCR1 COL3A1 ORM1 GNPDA2 HS6ST2 CD1C CNDP1 RTN4IP1 BTD CDH15 BMPER NCAN NRP1 FGF23 PROC SERPIND1 TIMM10 EXTL1 EPHB4 PNLIPRP2 TPSAB1 LMOD1 CA1 RETN SUSD4 PCARE CD99L2 LHPP TGFBR3 MPIG6B VSIG10 PTGDS CEACAM19 AREG PAIP2B PRDX6 NT5C1A PCDH12 PDCD5 CDH5 KIRREL2 CDH17 CDSN MAP2 ADAM12 CLSTN3 IL36G EDDM3B MCFD2 SCARF1 AMY2B SERPINB6 MITD1 FKBP5 PECAM1 TNFRSF4 SPINK4 RBPMS TGFB2 ENG ST8SIA1 MEP1B CLEC3B CHLSN HGF PHACTR2 CHRDL2 CLPS CXADR AARSD1 LCN2 APRT CTSB PLXDC2 PHOSPHO1 NT5C3A EPHA4 CRACR2A WASHC3 PRTFDC1 ABHD14B CD276 COMMD1 IL18BP REG3G RABGAP1L FASLG PTGR1 LPL MEGF9 TGFB1 TNFRSF21 CPA4 VWC2L CRTAP CNTNAP4 STAB2 UROD CA12 HRG ADAM9 S100A16 WAS FTCD IL13RA1 LRP11 TNC PARK7 FAM20A ARSB MFAP5 MLN IMPA1 KYAT1 ERBB3 CSDE1 CD70 TNFSF12 RALY SNX15 ASAH1 BLVRB TMPRSS5 ICA1 DBH PAM ADGRE1 SEMA3F CD274 PKN3 LILRA6 CEACAM20 SLC51B ART5 ACAA1 PSRC1 CD38 PACS2 LMNB2 GAST DPP10 ACAN CA6 CHMP6 RNF43 GPIHBP1 MBL2 RSPO1 GFER REG3A NFATC3 GIMAP7 THBS4 SLITRK2 LSP1 PON2 ASRGL1 CETN3 CDHR2 THY1 MMP7 PRSS53 FBN2 SERPINI2 CPXM2 BMP10 TIMP3 HPGDS CRYGD LY9 REG1A RGMA DKK1 MECR LGALS1 LYZL2 CLEC6A FABP1 SPINT2 VSIG2 THBS2 PNMA1 FAM171B ENO2 PLTP EDAR CD244 ADA CD34 LRRC38 AFP LYVE1 DNM1 STX16 TLR4 FBP1 NSFL1C USP28 CD74 PLXDC1 STAU1 ACHE WFDC1 TNFRSF19 CCN5 ZNRD2 LRP1 CCL24 CNTN5 ANXA11 OXT ENDOU C1orf56 SPINT3 ARHGEF10 TRAF3 C1QTNF6 ANG APOD UGDH CD36 SMOC2 IL6ST AMBP PSG1 COL4A1 AGXT TRIM40 RILPL2 ADAM15 ALPI LTA ADGRD1 NT5E MPO VCAN PRKAB1 CHL1 EGFLAM PDGFRB CXCL9 HMCN2 IDI2 COL28A1 TTN WWP2 TREH F12 ECI2 NTF3 CA13
